Source: Rummagene, which extracts columns of genes from supplementary tables. Genes are given as human symbols even where the study used another organism, and not in the table's order.

Genes (35): ALDH3B1, BCL6, BEST1, BHLHE40, CD44, CPD, CSGALNACT2, DAZAP1, EIF5B, EXOC7, ICAM1, IL1R1, LAPTM5, MAP3K2, MAPKAP1, MIA3, NAMPT, OGDH, PDE4B, PLAUR, RAB7A, RARA, SAR1B, SBF2, SLC25A37, SLC6A6, SVIL, TIMP2, TNF, TRIB1, TRIM8, UBE2D3, VEGFA, WIPF1, ZDHHC5
Column: BMRI2022-3921570.nxml--Gene_dataset
Caption: DEGs were obtained. The detailed information about these 34 overlapping genes is listed in **Table 3**  The detailed information about the 34 hub genes and their regulated DEMsCCND1EFNB2GAPDHKRASLOXNOTCH2PON2RGS2TERF2TIMP1TNFRSF10AGGCXIGFBP5hsa-miR-203a-3phsa-miR-16-2-3pLRP6SRSF1hsa-miR-500a-5pNR1H2KEAP1AKAP11SIRT2DLX5CDKN1BRORAYWHAHNAMPTABCG2LIFERCC1SLC6A6SLC25A37TRIM8TNFVEGFAUBE2D3CD44

Genes (34): ABCG2, AKAP11, CCND1, CD44, CDKN1B, DLX5, EFNB2, ERCC1, GAPDH, GGCX, IGFBP5, KEAP1, KRAS, LIF, LOX, LRP6, NAMPT, NOTCH2, NR1H2, PON2, RGS2, RORA, SIRT2, SLC25A37, SLC6A6, SRSF1, TERF2, TIMP1, TNF, TNFRSF10A, TRIM8, UBE2D3, VEGFA, YWHAH
Column: BMRI2022-3921570.nxml--Gene

Paper: PMC9385370
